Paper: PMC10113368
Source: Rummagene, which extracts columns of genes from supplementary tables. Genes are given as human symbols even where the study used another organism, and not in the table's order.

Column: 41598_2023_33061_MOESM1_ESM.xlsx-Supplementary_Table_1-Supplementary_Table_1
Caption: pattern was determined using a genetic algorithm from the observed expression profiles of all **1**  Supplementary Table 1
Genes (478): AAMDC, AARS1, ABAT, ABCA7, ABHD6, ABLIM1, ACAD8, ACOT7, ACOT8, ADCY9, ADGRE1, ADI1, ADNP, ADRB2, AGR2, AKAP8, AKR1C3, ALAS1, ALDOC, AMIGO2, AMN, ANO1, ANO10, ANP32B, ANXA1, APPBP2, ARFIP2, ARHGEF18, ARHGEF2, ARL3, ARPP19, ASAP3, ASB6, ASS1, ATF1, ATF5, ATF6, ATG2A, ATP13A2, ATP1B2, ATP6V1D, B4GAT1, BASP1, BBS9, BHLHE40, BLVRA, BNIP3, BNIP3L, C2CD2L, C2CD5, CADM1, CALCOCO1, CALU, CANT1, CAPN2, CASP9, CCDC28A, CCDC92, CCL20, CCNA2, CCNB2, CCND3, CCNT2, CCR7, CD22, CDC25B, CDCA4, CDK11A, CDK4, CDK7, CDKN1A, CDKN1B, CDKN1C, CDKN2D, CEACAM6, CEBPB, CEP131, CES1, CETN2, CGRRF1, CHKA, CHMP6, CHST12, CKAP4, CLEC16A, CLIC4, CLN6, CLPX, CNPY3, COG2, COL1A1, COX7A2L, CPVL, CRABP2, CREBBP, CRIP1, CSRP1, CSRP2, CTBP1, CTCF, CUL9, CXCL2, CXCL3, CXCL8, CYB5R1, CYP46A1, CYREN, CYTH1, DAPK3, DCTD, DDAH1, DDB2, DDIT3, DDIT4, DEK, DENND1B, DEPDC1, DHDDS, DHRS2, DNAJB1, DNTTIP2, DSP, DUSP4, DUSP5, DUSP6, DUT, ECPAS, EEF1A2, EGFR, EGR1, EIF5, EPN2, ERAP2, ERBB2, EWSR1, EXOSC8, FAM117A, FDFT1, FHL2, FOSL1, FOXM1, FOXO4, FXN, GABARAPL2, GABPB1, GADD45A, GADD45B, GATAD1, GBE1, GCDH, GEMIN4, GFPT1, GJA1, GLRX, GMCL1, GNA11, GNAI2, GNG7, GOLGA7, GOLT1B, GPATCH8, GPN3, GSAP, GUK1, HABP4, HAGH, HBB, HBEGF, HDGF, HECTD3, HMG20B, HMGA2, HMGB2, HMGCS1, HMOX1, HNRNPD, HNRNPDL, HOOK2, HOXA10, HP, HSPA1A, HSPA8, ICAM1, ICMT, IDI1, IER3, IFT20, IFT52, INPP1, INPP4B, INTS3, IRAK1, JADE2, JUNB, KAT6A, KCTD17, KCTD5, KDM3A, KDM5B, KEAP1, KHNYN, KPNB1, KRT19, KYNU, LAMB3, LAMC2, LANCL2, LARP1, LCMT1, LCN2, LGMN, LIF, LIN37, LMNB1, LPGAT1, LPL, LRCH4, LRP10, LRRC41, LTA4H, LTF, MAFB, MAFF, MAGEA6, MAL, MAP4K2, MAP4K4, MAP7, MAPK1IP1L, MAPKAPK2, MAST3, MAT2A, MCOLN1, METTL1, MGST3, MICALL1, MLEC, MLLT11, MMP1, MPC2, MRPL12, MRPL19, MRPS18B, MT1E, MTHFD2, MTMR14, MTR, MYC, NBN, NCOA3, NECAP2, NET1, NEU1, NFIL3, NFKB1, NFKBIA, NFKBIB, NHERF1, NIPSNAP1, NME7, NMI, NMT1, NOP56, NOSIP, NOTCH1, NPC1, NPR3, NPTX2, NRIP1, NSMAF, NUDCD3, NUP50, NUP54, NUP62, OCEL1, OLFM1, OSTM1, P4HA1, PAFAH1B3, PARP2, PATZ1, PBX1, PBXIP1, PCBD1, PCK2, PCMT1, PCNA, PDE6D, PDPK1, PDS5A, PEPD, PEX16, PEX3, PGAM1, PHF2, PHGDH, PHKG2, PIGB, PIGP, PKD1, PLA2G15, PLAUR, PLCB3, PLK1, PMF1, PNMA2, PNP, PNPLA2, POGK, POLB, POLR2I, POLR3E, POR, POSTN, PPARD, PPARG, PPCDC, PPP1R8, PPP2R5B, PPP2R5E, PRAF2, PRKCD, PSMD2, PSMD7, PTBP1, PTGS2, PTPN1, PTPN12, PTPN9, PUF60, RAB11FIP2, RAB3A, RAB4B, RAD9A, RAP1GAP, RBKS, RBMX, RBP4, RCN1, REEP2, RELB, REV1, RGS2, RMC1, RND1, RNF128, RNF167, RNF220, RNPS1, ROGDI, RPP38, RPS4Y1, RPS6KA1, RRAGA, RREB1, RRP8, RTN1, RXYLT1, SATB1, SCAND1, SCGB2A1, SDC1, SEC61A2, SELL, SENP6, SERPINA3, SETD3, SF3B3, SIGIRR, SINHCAF, SKP1, SLC25A20, SLC25A4, SLC25A44, SLC25A6, SLC27A2, SLC27A3, SLC31A1, SLC35F2, SLC38A1, SLC46A3, SLC7A1, SLC9A1, SLTM, SMAD3, SMARCA4, SMNDC1, SMPD1, SNRPE, SNTA1, SNUPN, SPAG7, SPR, SPRY2, SPSB3, SPTAN1, SPTLC2, SRC, SREK1, ST3GAL5, ST7, STAG1, STAT6, STIMATE, STUB1, STX12, STX1A, STXBP1, SUV39H1, TAX1BP1, TBPL1, TCERG1, TCFL5, TEAD4, TERF2IP, TESK2, TF, TIAM1, TICAM1, TIMELESS, TIMM9, TKT, TLCD3A, TLK1, TLK2, TLR4, TM7SF2, TMCO1, TMEM109, TMEM41B, TMEM97, TNFAIP3, TNIP1, TOR1B, TRAK2, TRAM2, TRAPPC3, TRAPPC4, TRIM62, TSC22D3, TSEN2, TSR1, TUBA1A, TUBA4A, TUBB2B, TXNDC9, TXNRD1, TYMS, UBE2E3, UBE2Z, UBQLN2, UBTD1, ULBP2, USP1, USP20, USP22, USP7, VAMP3, VASH2, WDR47, WDR74, WDR82, WEE1, WFS1, WIPI1, WRAP73, XBP1, YARS2, YIPF1, ZC3H4, ZER1, ZFP36L1, ZFP64, ZHX2, ZNF451, ZNF586, ZWINT, ZZZ3
